Paper: PMC3124609
Gene lists read by software from the paper's tables and supplementary files (Rummagene). Names were converted to human gene symbols, whatever the organism studied; row order is not kept.

Column: v1.xml-Table_1-Gene
Genes (8): CDKAL1, IGF2BP2, IRS1, KCNJ11, PPARG, SLC30A8, TCF7L2, WFS1
